Source: Rummagene, which extracts columns of genes from supplementary tables. Genes are given as human symbols even where the study used another organism, and not in the table's order.

Genes (19): NPM1 CTSB CLIP1 ITGB4 GPD2 HNMT GOT2 KIF5B CTTN NME1 PLIN3 ARPC4 SPTAN1 HLA-B S100A8 CA1 CYCS PIP4K2A PRKAR2A
Column: mmc1.pdf-2-CTSB_KIF5B

Genes (13): NPM1 PSMA2 PABPC1 SPTAN1 NME1 HLA-B CGN SAA1 CYCS PRKAR2A EFEMP1 PDXK CTSB
Column: mmc1.pdf-3-CALD1

Genes (19): CTTN NME1 PDXK NELFB HNRNPM PDIA6 PRKAR2A USO1 PIP4K2A GOT2 PPIB SERPINH1 SAA1 CYCS PSMA2 HLA-B KIF5B ADIRF ITGB4
Column: mmc1.pdf-4-SPTAN1

Genes (12): PRKAR2A SERPINH1 SAA1 SPTAN1 NME1 PSMA2 ARPC4 ITGB4 TBCA CUL3 CYCS HLA-B
Column: mmc1.pdf-5-GOT2_PRKAR2A

Genes (12): ARPC4 S100A8 CUL3 PRKAR2A CLIP1 HLA-B PSMA2 PIP4K2A ITGB4 SAA1 NELFB NPM1
Column: mmc1.pdf-6-CTSB

Genes (14): PIP4K2A EVPL ITGB4 CTSB S100A8 PDIA6 LASP1 PSMA2 RPS3A CA1 SAA1 PRKAR2A HLA-B CUL3
Column: mmc1.pdf-7-CTTN

Genes (8): PRKAR2A PABPC1 HLA-B GOT2 CTSB SAA1 ITGB4 CUL3
Column: mmc1.pdf-8-PRKAR2A

Genes (44): GOT2 KIF5B DCPS NID2 PLIN4 HCFC1 HNMT HLA-B PRDX3 PABPC1 TBCA SRSF11 HECTD1 HINT2 HNRNPA3 RPL38 CSRP2 ERC1 ITGB4 CLIC5 CGN SRP14 CTTN CEP170 S100A8 SERPINH1 PPIB BZW1 PDLIM2 EVPL PGM1 SAA1 PDIA6 ACADVL SPTAN1 NUMA1 LASP1 ARPC4 PIP4K2A ADIRF NELFB PDXK SMTN CAVIN2
Column: mmc1.pdf-9-PLIN3

Genes (23): MVP ENAH HNRNPM DDRGK1 PRKAR2A EFEMP1 CA1 RPL12 NME1 C4A NPM1 PURB TALDO1 CUL3 CLIP1 GPD2 CALD1 CYCS USO1 SEPTIN9 EHD2 PSMA2 RPS3A
Column: mmc1.pdf-10-CTSB

Genes (17): UBE2N PTGDS NT5E PGM3 PHB2 GSR PLIN3 UGP2 CARM1 PGLS CDC42 HK3 CSF1R GM2A BDH2 PTGES3 ACTN1
Column: mmc1.pdf-12-PGM3

Genes (15): NT5E GSR PLIN3 LCN1 UBE2N APOM CARM1 HK3 PRG2 CTSC TUBB C8G CDC42 PGM3 CSF1R
Column: mmc1.pdf-13-USP9X

Genes (19): OBSCN BDH2 DPP3 PAM16 CTSC CARM1 EIF4A2 GSR USP9X CD82 GM2A CDC42 ACTN1 HK3 APOM NME1 SERPINB1 UBE2N PTGES3
Column: mmc1.pdf-14-CDC42

Genes (16): NT5E UBE2N TUBB TNXB GSR EIF4A2 CTSC CARM1 ACTN1 PAM16 PTGES3 APOM OBSCN CDC42 SCARB2 STARD10
Column: mmc1.pdf-15-CDC42

Genes (20): PLIN3 CSF1R HK3 SCPEP1 PTGDS CDC42 CAB39 TNFAIP2 APOM CXCL17 JUP IST1 C8G PTGES3 UBE2N EIF4A2 PTK7 GSR USP9X TUBB
Column: mmc1.pdf-16-CARM1_CDC42

Genes (6): CARM1 GSR CSF1R UBE2N CDC42 TUBB
Column: mmc1.pdf-17-CDC42

Genes (39): HK3 CXCL17 PTGDS USP9X PLIN3 TNXB TMC4 NME1 TUBB NT5C3B NT5E PGLS SERPINB1 PRG2 SLC38A10 PAM16 CSF1R UGP2 CD82 NME7 UGDH PLEK SCPEP1 ACTN1 BDH2 LY6D HEG1 PGM3 ANKFY1 CARM1 DPP3 BLMH STARD10 JUP PHB2 COPS3 GSR VMO1 LCN1
Column: mmc1.pdf-18-APOM

Paper: PMC12794420
